Paper: PMC10588053
Gene lists read by software from the paper's tables and supplementary files (Rummagene). Names were converted to human gene symbols, whatever the organism studied; row order is not kept.

Column: 12989_2023_550_MOESM12_ESM.docx-0-Primer_efficiency_2
Caption: Additional file 12: “Table S3.docx”. qPCR primer pairs. Sequences and concentrations of the used qPCR primers and amplicon lengths and efficiencies of the used qPCR Primer pairs on both used devices
Genes (9): GAPDH, ACTB, CXCL8, NQO1, IL18, IL6, HMOX1, IL1B, TNF
